Gene lists read by software from the paper's tables and supplementary files (Rummagene). Names were converted to human gene symbols, whatever the organism studied; row order is not kept.

Genes (1949): AAGAB AATF ABCB1 ABCF2 ABCG2 ABHD12 ABI1 ABRACL ACAD9 ACADL ACADSB ACAN ACAP2 ACBD3 ACBD7 ACOT7 ACOX1 ACP2 ACTB ACTN1 ACTR1A ACTR2 ACTR3 ACVR2A ADAM10 ADAM17 ADAMTS17 ADD1 ADD3 ADGRL2 ADH4 ADK ADSS1 ADSS2 AFAP1 AFG3L2 AGPAT3 AGPS AHCY AIMP1 AIP AKAP1 AKAP12 AKAP13 AKAP9 AKR1B1 AKR1B10 AKR1D1 ALCAM ALDH1A2 ALDH2 ALDH4A1 ALDH7A1 ALDOC ALPK3 ANAPC16 ANGPTL1 ANGPTL2 ANKMY2 ANKRD44 ANO5 ANP32B ANTXR2 ANXA1 ANXA11 ANXA2 ANXA5 ANXA6 AP1S2 AP2M1 AP3B1 AP3D1 AP3S1 AP3S2 APBB1IP APC APLP2 APOO APP AQP1 ARAP2 ARB2A ARCN1 ARF4 ARF6 ARFGAP3 ARHGAP10 ARHGAP11B ARHGAP12 ARHGAP15 ARHGAP18 ARHGAP19 ARHGAP27 ARHGAP29 ARHGDIA ARHGDIB ARHGEF12 ARHGEF3 ARHGEF7 ARHGEF9 ARID3A ARID5B ARIH2 ARL1 ARL11 ARL5B ARL6IP1 ARL6IP5 ARL8B ARPC1A ARPC1B ARPC2 ARPC3 ARPC4 ARPC5 ARPP19 ARPP21 ARVCF ASAH1 ASAP2 ASCC1 ASNS ASPM ASS1 ASXL3 ATAD1 ATAD2 ATAD3B ATAD5 ATIC ATOX1 ATP1A1 ATP1B1 ATP1B3 ATP2B1 ATP2B4 ATP5F1B ATP5IF1 ATP5ME ATP5MK ATP6AP1 ATP6AP2 ATP6V0B ATP6V0C ATP6V1A ATP6V1B2 ATP6V1C1 ATP6V1D ATP6V1E1 ATP6V1H AURKAIP1 AURKB AVEN AXL AZIN1 B2M BAG5 BARD1 BASP1 BAZ1B BBIP1 BBLN BCAP29 BCAR3 BCL11A BHLHE40 BHMT2 BID BIN1 BIRC5 BKGD BLMH BMERB1 BMP2 BMP4 BMPR1B BMS1 BOD1L1 BORA BPNT2 BRCA1 BRCA2 BRD7 BRD8 BRI3 BRMS1L BSG BTBD3 BTF3 BTF3L4 BTG1 BUB1 BUB1B BUB3 BUD23 C11orf58 C1D C1orf21 C4A C5orf15 C5orf24 C6orf62 C9orf85 CA2 CA9 CACNG1 CACYBP CADM1 CALCOCO2 CALD1 CALM2 CALML3 CAMSAP2 CANX CAPN11 CAPZA1 CAPZA2 CAPZB CARD9 CASP3 CASP6 CAST CATSPERH CAV2 CAVIN1 CAVIN3 CBX5 CCDC126 CCDC32 CCDC59 CCDC80 CCDC88B CCDC90B CCL14 CCN1 CCN2 CCNB1 CCNB3 CCND1 CCND3 CCNF CCNL2 CCNYL1 CCPG1 CCT2 CCT4 CCT5 CCT6A CD24 CD248 CD2AP CD320 CD34 CD44 CD47 CD59 CD74 CD81 CD99 CDA CDC20 CDC42 CDC42BPB CDC42EP4 CDC42SE1 CDC45 CDCA2 CDCA3 CDCA4 CDCA7 CDH1 CDH11 CDH2 CDH5 CDK1 CDK2AP1 CDK6 CDKN3 CDO1 CDR2 CDV3 CEBPG CELF2 CENPC CENPE CENPF CENPH CENPI CENPK CENPL CENPQ CENPS CENPT CENPW CENPX CEP250 CEP295 CEP55 CEP85L CETN1 CFAP298 CFH CFL2 CGNL1 CH25H CHAF1A CHCHD1 CHCHD2 CHD7 CHGB CHMP1B CHMP2B CHMP3 CHMP4B CHMP5 CHODL CHP1 CHRDL1 CHTF8 CIB1 CIP2A CISD1 CISD2 CKAP2 CKAP4 CKAP5 CKB CKLF CKS1B CLDN1 CLIC2 CLINT1 CLIP1 CLMP CLNS1A CLPTM1L CLSPN CLSTN1 CLTC CMPK1 CMSS1 CMTM8 CNBP CNDP2 CNIH1 CNMD CNN2 CNN3 CNPY3 CNTRL COL14A1 COL17A1 COL1A2 COL27A1 COL2A1 COL3A1 COL4A1 COL4A2 COL5A1 COL5A2 COL9A1 COL9A3 COLEC12 COMMD1 COMMD2 COMMD3 COMT COPB1 COPB2 COPE COPG1 COPS3 COPS4 COPS5 COQ8A CORO1C CORO2B COTL1 COX17 COX19 COX5A COX6C COX7C COXFA4 CPE CPNE2 CPNE3 CRABP1 CRCP CREB3L2 CRIP2 CRISPLD1 CRTAP CSRNP1 CSRP1 CSRP2 CST3 CSTB CSTF2 CTCF CTDSPL CTH CTNNA1 CTNNB1 CTNS CTSA CTSB CTSC CTSD CTSH CTSS CTSV CTSZ CTTN CTTNBP2 CUEDC2 CUL2 CUX1 CXCL12 CXCL14 CYB561A3 CYB5B CYBA CYCS CYFIP1 CYP2E1 CYRIA CYRIB CYTH1 CYTL1 DAAM1 DAAM2 DAB1 DAB2 DAD1 DAP DAP3 DARS1 DAZAP1 DBI DBN1 DBNDD2 DCAF13 DCK DCLK2 DCLK3 DCLRE1A DCN DCTD DDOST DDR1 DDRGK1 DDX18 DDX42 DDX5 DDX6 DECR2 DEF6 DEGS1 DEK DENND10 DENND2A DENR DEPDC1 DEPDC1B DFFA DHFR DHODH DHRS3 DHRS7 DIAPH2 DIAPH3 DIPK2B DKC1 DLGAP2 DLGAP5 DLK1 DLX2 DLX5 DMAC1 DMD DNA2 DNAJC1 DNAJC19 DNAJC2 DNAJC3 DNAJC7 DNAJC9 DNASE2B DOCK1 DOCK9 DPP7 DPY30 DPYSL2 DPYSL3 DRAM2 DSN1 DSP DST DSTN DTNBP1 DTYMK DUSP1 DUSP6 DUSP7 DUT DYNC1LI1 DYNLL1 DYNLL2 DYNLT1 DYNLT3 DZIP1 EBF2 EBF3 ECHDC2 ECI1 ECM2 ECRG4 ECSCR ECT2 EDNRA EEA1 EEF1B2 EEF2 EGFL7 EGFR EHBP1 EHD3 EHD4 EIF1AX EIF2B3 EIF2B4 EIF2S1 EIF2S2 EIF3E EIF3H EIF3M EIF4E EIF4EBP1 EIF4G1 EIF5 EIF5A EIF5A2 EIF6 ELF1 ELK3 ELMO1 ELOA ELOF1 ELOVL5 ELP1 EMB EMC3 EME1 EMG1 EMILIN2 EML4 EMP1 EMX2 ENO1 ENPP2 ENTPD1 EOGT EPAS1 EPB41 EPB41L1 EPB41L3 EPCAM EPS15 EPYC ERCC6L ERG28 ERLEC1 ERO1A ERP29 ESRP2 ETFA ETS1 ETS2 ETV1 ETV5 EVL EXO1 EXOC5 EXOSC2 EYA1 EYA2 EZH2 F2RL2 F3 FAAH FABP3 FABP5 FABP7 FADD FAM107B FAM114A1 FAM120C FAM162A FAM177A1 FAM204A FAM89A FANCL FAR1 FARP1 FBLN1 FBLN2 FBP1 FBXO5 FEN1 FERMT1 FERMT2 FEZ2 FGD5 FGF10 FGFBP2 FGFR1 FGFR2 FGFR3 FGFR4 FGFRL1 FH FHL2 FHL3 FIBIN FILIP1 FKBP11 FKBP1A FKBP3 FKBP4 FKBP9 FLI1 FLNB FLT1 FN1 FNBP1 FNDC1 FOS FOXM1 FOXN2 FRA10AC1 FRAS1 FRZB FSTL1 FSTL4 FTH1 FXR1 FZD4 FZD6 FZR1 G2E3 G3BP1 GABPA GADD45A GADD45B GALE GALK2 GALNT1 GALNT11 GALNT3 GAMT GAP43 GAPDH GAPVD1 GAR1 GARRE1 GAS2 GASK1B GATD3 GCAT GCC2 GCSH GDF5 GDI1 GFM1 GHITM GINS1 GJA1 GJA4 GJD3 GLIPR2 GLO1 GLRX5 GLT8D1 GLT8D2 GMNN GMPPB GNAI2 GNAI3 GNB1 GNG10 GNG5 GNL3 GNPDA2 GNPTAB GNPTG GNRH1 GNS GOLGB1 GOLM1 GOLM2 GOLT1B GPBP1L1 GPC1 GPC3 GPI GPR107 GPR137B GPX1 GPX3 GPX4 GPX7 GRK4 GRPEL1 GSTA3 GSTK1 GSTO2 GTF2H5 GTPBP10 GTSE1 GUSB GXYLT1 GYG1 GYPC H1-10 H2AZ1 H3-5 HABP4 HACD2 HADH HAPLN3 HAT1 HAUS1 HAUS6 HDDC2 HDGF HDLBP HELLS HEMK2 HERC2 HES4 HEXA HEXB HHAT HHEX HIBADH HIC2 HIF1A HIGD1C HIGD2A HIPK2 HIPK3 HJURP HK1 HLA-DMA HM13 HMGB1 HMGB2 HMGB3 HMGN1 HMGN4 HMGN5 HMMR HMOX1 HNRNPA2B1 HNRNPDL HNRNPH3 HNRNPK HNRNPM HNRNPR HOMER2 HOOK3 HOXA13 HOXA7 HOXB7 HOXC10 HOXC8 HOXC9 HOXD11 HOXD12 HOXD13 HOXD8 HOXD9 HP1BP3 HPCAL1 HPF1 HSBP1 HSP90AA1 HSP90AB1 HSPA4L HSPA5 HSPA8 HSPA9 HSPD1 HSPE1 HSPH1 HYOU1 HYPK ICA1 ICAM4 ID1 ID2 ID3 IDH1 IDH3A IFI30 IFNGR1 IGFBP2 IL11RA IL16 IL1RAP IL6ST INCENP INHBA INSIG1 IPO11 IPO9 IQGAP2 IQGAP3 IRAK2 IRF2 IRX1 ISCA1 ISCU ITFG1 ITGA9 ITGAV ITGB1 ITGB5 ITM2A ITM2B ITSN1 ITSN2 IVNS1ABP JAGN1 JAK1 JARID2 JCAD JPH1 JPT1 JUN JUP KANK1 KARS1 KAT6B KATNA1 KATNBL1 KCNJ2 KCTD9 KDELR2 KDM5B KDR KGD4 KHDRBS3 KIAA0232 KIAA1217 KICS2 KIF11 KIF15 KIF18A KIF1B KIF21A KIF23 KIF26B KIF2C KIF4B KIFAP3 KIFBP KLC1 KLF2 KLF6 KLHDC4 KMT2E KNSTRN KPNA2 KPNA3 KPNB1 KRR1 KRT14 KRT24 KRT7 KTN1 LAMA4 LAMB1 LAMB4 LAMP1 LAMTOR3 LAMTOR5 LAP3 LAPTM5 LARP1 LASP1 LBH LBR LCP1 LDAF1 LDB2 LDHA LDHB LFNG LGALS3 LGMN LGR5 LIFR LIMA1 LIMD1 LIMD2 LIMS1 LIN28B LMAN1L LMAN2 LMBRD2 LMNA LMNB1 LMO2 LMO3 LMO7 LNPK LPCAT3 LPIN2 LRIG3 LRPAP1 LRPPRC LRRC17 LRRC59 LRRFIP2 LRSAM1 LSAMP LSM3 LSM5 LSM6 LSM8 LTA4H LTBP1 LTO1 LUM LUZP1 LY6E LY75 LYN LYPLA1 M6PR MAB21L1 MACF1 MACROH2A1 MACROH2A2 MAD2L1 MAFB MAGOH MAK16 MANF MAP1A MAP1LC3C MAP2K2 MAP3K1 MAP7 MAP7D1 MAP7D2 MAPK4 MAPKAPK2 MARCKS MARCKSL1 MATN1 MATN4 MBD3 MBNL1 MBNL2 MBP MCM10 MCM2 MCM3 MCM5 MCM6 MCMBP MCPH1 MCTS1 MCUB MDH2 MDK MDM2 MECOM MECR MED21 MEF2A MEF2C MEIS2 MELK MEMO1 MEOX2 MERTK METAP2 METTL5 METTL6 MFSD1 MGAT4A MGAT4C MGAT5 MGME1 MGST1 MGST3 MIA3 MICALL1 MICOS10 MID1IP1 MIF MIS18A MIS18BP1 MKI67 MLEC MLF1 MMD MMP2 MMP21 MMP23B MNAT1 MND1 MOB2 MOB4 MPC1L MPC2 MPDZ MPP1 MPZL3 MRAS MRE11 MRPL13 MRPL18 MRPL19 MRPL22 MRPL23 MRPL28 MRPL32 MRPL35 MRPL51 MRPS11 MRPS22 MRPS23 MSH6 MSN MSX1 MSX2 MT-ATP8 MT-CYB MT-ND1 MT-ND3 MT-ND6 MT4 MTDH MTFR2 MTHFD1 MTHFS MTPN MTSS1 MTURN MVB12A MYBL2 MYCBP2 MYDGF MYF6 MYH10 MYH9 MYL12A MYL12B MYL4 MYL6 MYL9 MYLIP MYO1B MYO6 MYOD1 MYOG MYZAP NAA15 NADK NAP1L4 NAPEPLD NAPRT NASP NAXD NBL1 NCAM1 NCAPD2 NCAPG NCAPH NCKAP1 NCOR2 NDC80 NDE1 NDFIP1 NDUFAB1 NDUFB3 NDUFB7 NDUFC2 NDUFS2 NDUFS7 NDUFV2 NECAP2 NEK2 NEK6 NET1 NEXN NFE2L2 NFIA NFIB NFKBIA NFYB NHERF1 NIBAN1 NINJ1 NIP7 NKD1 NKX3-2 NMRK1 NMRK2 NMT1 NOC2L NOL10 NOL12 NOL8 NOL9 NOLC1 NOP16 NOP2 NOP53 NOP56 NOP58 NOPCHAP1 NOS1AP NOTCH1 NPC2 NPHP1 NPL NPM1 NPM3 NPTN NR1H3 NR2F2 NRBP1 NREP NRK NRP1 NSA2 NSD2 NSG1 NSMCE3 NSUN2 NSUN4 NT5C3A NT5DC2 NTAN1 NUAK1 NUB1 NUCB2 NUCKS1 NUDT1 NUDT11 NUDT16L1 NUF2 NUP107 NUP43 NUP50 NUP88 NUP93 NUSAP1 OAT OAZ1 OAZ2 OCIAD2 ODF2 OGT OLFM3 OLFML3 ORC1 ORC4 ORC6 OSBPL1A OSBPL8 OSR1 OST4 OXCT1 P3H4 P4HA1 P4HA3 P4HB PA2G4 PABPC1 PACSIN2 PAICS PAIP1 PAK1 PAK2 PALD1 PALM2AKAP2 PAPOLB PAPSS1 PAPSS2 PARG PARN PARP1 PARVB PAX7 PBK PCDH18 PCDHGA12 PCDHGA2 PCNA PCNT PDCD4 PDCL3 PDE4B PDGFA PDGFB PDGFD PDGFRA PDHA2 PDHB PDIA4 PDIA6 PDRG1 PDSS1 PDXDC1 PDZD11 PDZRN3 PEBP1 PECAM1 PELI3 PENK PEPD PEX2 PFDN1 PFDN4 PGAM1 PGK2 PGLS PGM2 PHACTR2 PHAX PHB1 PHB2 PHC1 PHLDA2 PHLDB2 PHPT1 PI4K2B PIEZO2 PIGA PIGC PIGK PIGQ PIK3CD PIP4K2A PITPNB PITX1 PITX2 PJA2 PKLR PKNOX1 PKP4 PLA2R1 PLAC9 PLBD1 PLCG2 PLEK PLEKHA1 PLEKHO2 PLIN2 PLK1 PLK2 PLK4 PLOD1 PLOD2 PLPP3 PLPP7 PLS3 PLVAP PLXNB2 PLXNC1 PLXND1 PMEPA1 PMP22 PMPCB PMVK PNISR PNN PNO1 PNRC1 PNRC2 POC5 PODXL POFUT1 POGLUT1 POLA1 POLE3 POLR1C POLR2F POMK POMP POP5 PPA1 PPA2 PPDPF PPFIBP1 PPIB PPID PPIF PPIL1 PPIL2 PPP1CB PPP1R17 PPP1R2 PPP1R9B PPP2R2A PPP2R5C PPT1 PRDX1 PRDX3 PRDX6 PRELID1 PREX2 PRIM1 PRIM2 PRKAR1A PRKAR1B PRNP PROCR PROM1 PRPF38A PRPF38B PRPSAP2 PRRX1 PRRX2 PSAP PSIP1 PSMA3 PSMA6 PSMA7 PSMB2 PSMB4 PSMC1 PSMC3 PSMC3IP PSMC6 PSMD10 PSMD3 PSMD7 PTBP1 PTER PTGES3 PTMA PTN PTP4A1 PTP4A2 PTPN2 PTPN6 PTPRA PTPRC PTPRF PTTG1IP PTTG1IP2 PTTG2 PUM3 PWP1 PXDC1 PXYLP1 PYCR3 QDPR QKI RAB10 RAB11A RAB11B RAB1B RAB28 RAB31 RAB34 RAB3IP RAB5C RAB7A RAB8B RAC1 RAC3 RACGAP1 RAD18 RAD21 RAD50 RAD51 RAE1 RAI14 RALA RALB RALBP1 RALGAPA1 RALGPS2 RAMAC RAMP2 RAMP3 RAN RANBP1 RANGAP1 RAP1A RAP1B RAPSN RARB RARRES1 RASA3 RASGRP3 RASL11B RASSF2 RASSF3 RBBP4 RBBP8 RBFOX2 RBM10 RBM18 RBM22 RBM24 RBM38 RBMS1 RBP5 RBPJ RCAN1 RCHY1 RCN2 RCSD1 RDH10 RDM1 REL RELL1 REPS1 RER1 RERG RESF1 REXO2 RFC2 RFC3 RFC4 RFC5 RFTN2 RGL1 RGS10 RGS2 RGS3 RHAG RHOA RHOB RHOJ RIC8B RIDA RIF1 RILPL2 RIN2 RIOK1 RIOX2 RIPK1 RNASEH1 RND3 RNF122 RNF13 RNPC3 ROCK1 ROCK2 RPA1 RPA2 RPA3 RPIA RPL10A RPL12 RPL13 RPL22L1 RPL26L1 RPL29 RPL32 RPL37 RPL38 RPL8 RPLP1 RPN2 RPS12 RPS16 RPS17 RPS20 RPS21 RPS23 RPS27 RPS29 RPS3A RPS6KA3 RRAGA RRBP1 RRM1 RRM2 RRP1B RSL1D1 RSL24D1 RSPO3 RSRP1 RTF2 RTN4 RUMY1 RUVBL1 S100A10 S100A11 S100A13 S100A6 SALL1 SAR1A SAR1B SASH1 SASS6 SAT1 SAXO6 SBDS SBNO1 SCAF11 SCAMP1 SCCPDH SCD5 SCFD1 SCHIP1 SCIN SCP2 SCPEP1 SDAD1 SDC1 SDC2 SDC3 SDCBP SDF2L1 SDF4 SDHAF2 SDHB SEC11C SEC13 SEC14L1 SEC31A SEC61B SEC61G SEC62 SELENOF SELENOS SELENOT SEMA3D SEMA5A SENP5 SEPTIN11 SEPTIN2 SEPTIN6 SEPTIN8 SERINC1 SERINC3 SERP1 SERPINB6 SERPINE2 SERPINF1 SERPINH1 SESTD1 SET SETBP1 SFPQ SFRP1 SFRP2 SFT2D1 SFXN1 SGK1 SGMS1 SGO1 SH3BGRL SH3BGRL2 SH3BGRL3 SH3KBP1 SH3PXD2A SHC1 SHISA2 SHISA5 SIGMAR1 SIL1 SINHCAF SIPA1L2 SIX1 SKA3 SKAP2 SKI SKP2 SLBP SLC16A1 SLC16A3 SLC19A1 SLC25A20 SLC25A3 SLC25A39 SLC25A4 SLC25A6 SLC2A1 SLC2A14 SLC31A1 SLC35B1 SLC35E3 SLC37A2 SLC38A2 SLC40A1 SLC4A3 SLC4A7 SLC75A1 SLC7A5 SLC9A9 SLMAP SLTM SLU7 SLX4IP SLX9 SMAD1 SMAP2 SMARCA1 SMARCA2 SMARCA5 SMARCAD1 SMC2 SMC3 SMC4 SMC5 SMC6 SMCO4 SMG6 SMIM41 SMPD4 SMS SNAI1 SNAI2 SNAP29 SNAPIN SNORC SNRPA1 SNRPB2 SNRPD1 SNRPE SNRPF SNRPN SNX1 SNX2 SNX20 SNX5 SNX7 SOD2 SORBS2 SOSTDC1 SOX18 SOX5 SOX6 SOX8 SOX9 SP3 SPARC SPATS2 SPATS2L SPC25 SPCS1 SPDL1 SPOCK1 SPON1 SPPL2A SPRED1 SPTBN1 SPTLC2 SRBD1 SREK1IP1 SRFBP1 SRGAP1 SRI SRP14 SRP19 SRP9 SRPRA SRPRB SRSF10 SRSF2 SRSF5 SSB SSBP1 SSR1 SSR2 SSR3 ST3GAL1 STAB1 STARD3NL STAU1 STAU2 STIM2 STK10 STK26 STMN1 STMP1 STX12 STX2 STX7 STXBP6 SUCLA2 SULF1 SUMO3 SURF4 SVIL SVIP SWAP70 SYNCRIP SYNE1 SYNM SYTL4 TACC3 TALDO1 TAOK3 TARS1 TAX1BP1 TAX1BP3 TBC1D1 TBC1D12 TBC1D14 TBC1D4 TBL1XR1 TCEA2 TCF12 TCF15 TCF24 TCF7L1 TCF7L2 TCIM TCP1 TEF TEK TERF1 TES TET1 TF TFAP2A TFAP2B TFDP2 TFPI TFRC TGFB1 TGFB2 TGFBI TGIF1 THAP5 THBS1 THBS4 THOC2 THOC7 THYN1 TIAM2 TIMM10B TIMM17B TIMM8A TIMP3 TIPE1 TJP1 TJP2 TK1 TKTL1 TLN1 TM4SF18 TMED10 TMED2 TMED5 TMED7 TMEM123 TMEM128 TMEM131 TMEM131L TMEM167A TMEM167B TMEM18 TMEM208 TMEM223 TMEM254 TMEM258 TMEM26 TMEM263 TMEM268 TMEM33 TMEM47 TMEM50A TMEM50B TMEM59 TMEM9B TMPO TMSB15B TNFAIP8 TNFRSF1A TNFRSF1B TNFRSF21 TNFSF10 TNNC2 TNNI1 TNRC6B TNS1 TOMM20 TOMM22 TOMM5 TOMM7 TOMT TOP2A TOP2B TOX2 TP63 TPD52 TPI1 TPM1 TPM2 TPM3 TPMT TPP1 TPT1 TPX2 TRAIP TRAM1L1 TRAPPC2 TRAPPC3 TRIAP1 TRIB2 TRIM59 TRIP11 TRIP13 TRMT10C TRNT1 TRPS1 TSC22D4 TSHZ2 TSPAN13 TSPAN14 TSPAN18 TSPAN6 TSPO TSSC4 TTC14 TTF2 TTK TTYH3 TUBA1A TUBB2B TUBB4B TUBB6 TWIST1 TWIST2 TXN TXNDC17 TXNDC5 TYMS TYW3 UACA UBA2 UBA7 UBB UBE2D1 UBE2G2 UBE2H UBE2L3 UBE2N UBE2Q1 UBE2T UBE2U UBE2V1 UBL3 UBR7 UBXN4 UCHL1 UCHL5 UGDH UGGT1 UGP2 UHRF1 UNG UPP1 UQCC5 UQCR10 UQCRC2 UQCRFS1 UQCRHL UQCRQ URM1 USP1 USP22 USP33 USP6NL USP8 UTRN UXS1 VAPB VAV3 VCAN VCP VCPKMT VDAC1 VEGFC VGLL4 VIM VIT VMP1 VPS29 VPS4B VRK1 VSIG10L VSTM4 VWF WASF2 WASL WBP2NL WDHD1 WDR1 WDR11 WDR12 WDR13 WDR3 WDR4 WDR43 WDR91 WFDC1 WIF1 WIPF1 WLS WNT5A WNT6 WSB1 WWP2 XBP1 XPA XPO1 XPO7 YAF2 YIPF5 YPEL5 YRDC YWHAB YWHAG YWHAH YWHAZ ZCRB1 ZDHHC20 ZEB1 ZEB2 ZFAND6 ZFHX3 ZFHX4 ZFYVE19 ZFYVE21 ZMAT5 ZMYND19 ZNF106 ZNF423 ZNF593 ZNF706 ZNHIT3 ZYX
Column: pone.0346514.s002.xlsx-Chicken_Bone-Unnamed_0

Paper: PMC13123952
